Source: Rummagene, which extracts columns of genes from supplementary tables. Genes are given as human symbols even where the study used another organism, and not in the table's order.

Genes (10): ASXL1 ATRX CCND1 CDH1 ERG FAT1 INPP4B MEN1 PIK3CA USP6
Column: Table_1.docx-0-Gene
Caption: analyzed using IHC methods. Six somatic mutations, including cyclin D1 (CCND1) amplification, were identified (**Supplementary Table 1**)  Gene mutations detected by NGS of the two patients  Click here for additional data file

Paper: PMC7939121
